Paper: PMC4117522
Gene lists read by software from the paper's tables and supplementary files (Rummagene). Names were converted to human gene symbols, whatever the organism studied; row order is not kept.

Column: pone.0103604.s002.xlsx-Table_S2-Table_S2_Data_for_heatmap_figure
Caption: peptides that were not greatly affected by the treatment, and missing data in white. **Table S2**  Data for heatmap figure. This table lists the peptides used for Figure 5, including peptide sequences, cleavage sites, and relative levels in treated versus control replicates.(XLSX)  Click here for additional data file
Genes (33): COX5A COX6B1 COX7C EEF1B2 EIF5A ERH FKBP1A HINT1 HSPE1 JPT1 MAPK1IP1L MIF NDUFA8 NME2 NPM1 PARK7 PEBP1 PFDN1 PHB1 POMP PPIA PRDX5 RBM3 RPLP2 RPS12 RPS21 RPS28 SRSF1 SRSF2 TMSB10 TPI1 UBA52 VIM

Column: pone.0103604.s001.xlsx-Table_S1-Unnamed_7
Caption: while those found only in the treated groups are listed with ratios of ≥5 (**Table S1**)  Summary of peptidomic results from experiments involving proteasome inhibitors and other treatments of HEK293T and SH-SY5Y cells. This table lists each peptide observed in peptidomic studies, including both identified and unknown peptides. It contains >6000 rows, with each row representing a peptide in a particular experimental run.(XLSX)  Click here for additional data file
Genes (110): ANP32A BANF1 BOLA2 BTF3 C1QBP CBLN4 CCDC97 CD99 CLNS1A COX4I1 COX5A COX6B1 COX7B COX7C COX8A CTSC CTSD DBI DDT DPF2 DUT EEF1B2 EIF1 EIF4H EIF5A ERH FKBP1A FUBP1 GON7 HDGF HINT1 HMGB1 HNRNPA2B1 HNRNPAB HNRNPD HNRNPDL HNRNPF HNRNPU HSPA1A HSPE1 JPT1 KHSRP LAMTOR5 LDHB LSM5 MAPK1IP1L MICOS13 MIF NDUFA8 NDUFAB1 NHP2 NME2 NPM1 NUTF2 PAIP2 PARK7 PEBP1 PFDN1 PFDN5 PFN1 PGAM1 PHB1 PHB2 POMP PPIA PPIE PRDX1 PRDX5 PSMB6 PSMC1 RANBP1 RBM3 RPL17 RPL23A RPL31 RPLP1 RPLP2 RPS12 RPS21 RPS29 S100A11 SCP2 SEPTIN9 SERBP1 SET SF1 SNRPC SNRPG SRI SRSF1 SRSF2 SSBP1 STIP1 SUB1 TAGLN2 TBCA TMSB10 TMSB4X TOMM6 TPI1 TPT1 TUBB2A TXN UBA52 UBAP2L UCHL1 UQCRB UQCRFS1 VIM YWHAZ
